Paper: PMC11566263
Gene lists read by software from the paper's tables and supplementary files (Rummagene). Names were converted to human gene symbols, whatever the organism studied; row order is not kept.

Column: 12967_2024_5821_MOESM11_ESM.xlsx-Table_3-Genes_included_in_distinct_biological_processes_related_to_Fig_1e
Genes (369): WNT7B, TLR7, SEMA4A, SERPINE2, KIF5A, SIX3, NOVA1, RIMS1, H6PD, RAB13, IL33, DPYSL3, TSPO, YAP1, CXCL2, APBB1IP, CD9, ADCY5, KLF10, HNRNPA2B1, BSCL2, SEMA5A, KCNK3, PTPRF, LAMC2, ZC3H12A, ITPR3, NPAS4, DLG5, COX6A1, COX5A, SRSF4, RAB3B, AHR, MMP10, SCN3A, TGFB1, SASH3, FOS, NAMPT, DUOX1, PMP22, CDK13, CLDN4, MAP3K5, TP63, NDUFB1, WDR33, CES1, PPARGC1A, IGFBP2, CPSF6, FGFR3, SF1, MGST1, PTHLH, TNFSF10, NUAK1, CTSD, CYCS, VAV1, RHOC, RBM5, HAS2, CXCL3, PDGFRA, GABRB3, EFNA1, SLC32A1, RHOF, FOXQ1, NDUFB6, TRIM24, ATP5F1B, COX7C, CACNA1D, CD53, PCF11, PKP2, SCNN1A, PAPOLA, TACSTD2, SPRY1, GNAL, CD68, NEUROD1, CDH8, CPE, NDUFB4, CTSV, SF3B1, DDX39B, AKAP12, SPRY2, VAV3, SNCB, ATP1A1, LDHA, CWF19L2, CPLX2, LDLR, F2R, NRXN1, SETX, KRT18, STX7, KIF1B, SYT1, TFAP2A, LGALS3, GJB2, ITGA2, NDUFS6, PENK, SOCS3, PLXNB1, FERMT2, ZRANB2, NDUFC1, HBEGF, ADH7, CAV2, STXBP1, NOS2, FOSL1, GRID2, SULF1, NR4A1, FGFR2, SELENOM, RBM26, SMAD3, SRSF10, CELF1, NDUFAB1, NTRK2, SPINT1, F3, CD55, ACIN1, TRPM2, SYT4, IRX3, UNC13C, VASP, CNN2, HSD17B2, SEMA6A, CDK12, HOMER2, EGR2, SNRNP70, SLPI, ESRP1, AKR1C2, GRIA4, TFAP2C, NRCAM, HLA-DMB, TMEM47, ISCU, SPEN, SYP, CD81, KITLG, RNF207, ADH1C, CAPN1, SLC4A10, CD300A, VCAN, MET, PIK3CG, NIPSNAP2, LCN2, TYROBP, RBM25, SIRPB1, SCN2A, LGR6, PECAM1, ITGA3, CHL1, LAMA3, ATP5PO, KLF4, FOXA1, CGA, FOXP2, LUC7L3, CHGA, ERRFI1, SIX2, LIN7B, CDK11A, SCAF11, SUGP2, SNAP25, PTPRN, KLF5, SOX9, RHOA, COL4A6, LEPR, MYC, SERPINB5, CAMK2B, P2RX1, SDC4, FCER1A, BIN2, HLA-DMA, VAMP2, RUNX1, CALM1, FGFR1, SCGB1A1, GZMB, NCF1, VGF, NBL1, VWA2, COX4I1, PCDH17, TENT2, LAMB1, ICA1, SYT5, BAIAP3, ACVR1C, CALY, HLA-DQB1, PCLO, UQCRFS1, MAN2B1, MPC2, S100A14, NFE2L2, INAVA, LAMA5, CITED2, CELF4, IGFBP3, FGFBP1, SREK1, NPPC, ABAT, SLC12A5, GLUL, SPRED1, NSG1, SNAI2, UQCC3, ATP5PD, ITGA6, RIMS2, SBNO2, CADPS, ALDH3A1, TNC, NDUFA11, NR2F2, GATA6, IFITM1, S100A9, DYRK1A, FERMT1, SFRP1, FUS, TGFB2, EGFR, SFPQ, YWHAH, CLDN7, CLDN1, APOD, JUP, AKR1C3, FES, PAX7, KRT8, GNAO1, SERPINB3, CXCL1, IL1R1, ZFP36L1, HEY2, CDKN1A, PLPP3, PLXNA2, MINK1, RNPC3, CYP1B1, CCR2, SRRM2, TRIB1, NHERF1, KRT6A, MYADM, TRIP6, SLC12A2, CXCL17, SH3BP4, GRIA2, SLC4A8, SELL, LUC7L, CNTNAP2, KRT17, AQP3, SEMA4B, PHLDA2, ATP5MC3, SRSF1, NSG2, CAMK2N1, CFH, CNOT6L, SGK1, FSTL1, MZB1, PTPRZ1, TRIM38, CYP24A1, ATP5PB, NDUFA2, TGIF1, ITGB8, CALM3, CXCL8, MADD, LILRB2, FBLN1, SNAP29, FBXO32, PRP4K, DSG2, SRSF11, CAPN2, GATA3, EPHA2, PTPRK, CEBPB, KLF3, PREPL, WNT4, GLRA3, NR2F1, DOCK1, LY6H, SCG5, PELI1, ENPP2, PLAC8, SHC1, CCAR1, LMNA, ADRB2, SDHC, SYN1, JPH4, DDX5, TIA1, ID1, RDH10, GABRG2, ADA, SDC1, KRT16

Column: 12967_2024_5821_MOESM11_ESM.xlsx-Table_3-Unnamed_2
Genes (333): SP100, TRIM56, PBK, LYZ, RPS21, NCAPG, CNN3, IGFBP7, ID4, SMC4, GMNN, CD14, SAT1, NDUFA7, CORO1A, FABP7, PABPN1, TUBA1C, NOVA1, AGR3, SREK1, IGFBP3, CGA, CD74, HNRNPU, CDKN3, S100B, RPL7A, BASP1, FGFR1, KLRB1, CLDN4, CENPH, HLA-DRA, PDGFD, RACGAP1, SLC2A3, SGO1, RRM1, PRL, LAPTM5, RPS23, SUGP2, CITED1, CHGA, FUS, CENPE, ATP6AP2, C1QC, PARP9, MNDA, MT1X, KIF4A, SOCS3, RPL23, CENPA, NDUFA11, DDX17, CKAP2, RPL23A, PSME1, RPS13, EIF2A, ATP5MC3, NDC80, RPS5, KLRD1, CENPK, NUB1, RPL24, KRT19, PSME2, RPS29, ITGB2, IRF9, DSP, LCP1, RPL37A, STMN1, TPX2, AQP3, FOSB, ELF3, CDKN2D, F3, RPL38, ISG15, RPSA, SSTR2, RPL6, BUB3, CCN2, LMO4, TSPO, ECT2, MEF2C, CTSC, RPL13A, GMFG, ENPP2, CIT, ARPC1B, CDH2, RPS6KA5, ZFP36, IL7R, SCG5, IFI35, EPAS1, ATP5F1E, DTX3L, BDNF, AGR2, KIF11, DLGAP5, EZH2, RPL27A, SGO2, UQCR11, CD37, DDX5, CTSH, GSTP1, RBM6, EIF1, RPS14, IFI27, SLC12A2, RBM5, NDUFA1, COX6A1, COX7A1, MGP, SERP1, SYT1, RPS27A, NUSAP1, CCNB1, CST3, PARP14, NDUFB4, ALDH2, XAF1, SPARC, SMC2, HLA-C, TACC3, PPP1R15A, SSR3, CD69, RSL24D1, C1QA, MAD2L1, OAS1, SERPINA3, RPL36, COX6C, CD44, PNN, RPS8, RPL15, KLF4, ZWINT, KIF18A, IFI16, LUC7L3, RIGI, TYMS, FCER1G, RRM2, RPS6, TACSTD2, CEP55, STAT1, RPL36AL, IFIT3, GNG5, S100A8, GLUL, CPSF6, RPL26, KIFC1, RPL34, CLDN5, RAC2, PTTG1, RBM25, CDK1, APOE, GHR, NEFM, TUBA1B, RAD21, SF1, NDUFA13, BTG3, CKS1B, PRC1, CKS2, HERC5, UBE2S, PRSS23, EIF2AK2, TYROBP, COX6B1, RHOB, FCN1, MX1, GTSE1, TRA2B, IP6K2, CCNB2, CDK13, RPL3, CENPW, ADAR, STAT2, CTSS, RPS11, IFI6, S100A9, MKI67, ENO3, COX7A2, FBXO5, COTL1, IFITM3, GH1, HP, NEK2, RPS28, PTPRC, TRIM22, RPS3A, TNFAIP3, NDUFB11, ESR1, FGL2, CPE, MIMS2, DIO2, CCNA1, SPC25, TUBB, ID3, DBF4, CD24, CCN1, NCOA4, CDC20, GZMB, HMMR, CTNNA1, WWTR1, HNRNPH1, ID1, RPA3, RPL32, RPS4Y1, IFIT1, KRT7, CCL3, PSMB9, MYBL1, SPRY1, EPHX1, MZT1, KIF20B, CDCA8, RPL35A, ANXA2, RPL37, TMPO, SFPQ, KIF14, CENPF, RPL22, HLA-DRB5, UBE2C, NDUFB2, IFIH1, OAS3, BIRC5, KRT5, S100A1, ANLN, IQGAP2, RPL8, FAM107A, RPL18, RPS16, THSD7A, POU3F2, CHI3L1, ITGA2, APRT, KRT17, AURKA, CD3G, PLSCR1, COX7B, RPS15, HES1, RPS27, ZRANB2, IFIT2, ROBO1, KHDC4, SGK1, ANXA1, FOXP1, ISCU, NUF2, NDUFB8, HLA-F, PSMB8, RPL5, BUB1, ALDH1A1, SHFL, ASPM, IRF1, SON, RPL12, PCNA, CTSL, NUPR1, IGFBP5, RSAD2, BRCA2, ZFP36L1, ALDH3A1, SP110

Column: 12967_2024_5821_MOESM12_ESM.xlsx-Table_4-Tumor_cell_signatures_unique_and_highly_up-regulated_genes_from_biological_processes_Fig_1_used_for_correlations_analysis_related_to_Fig_2
Genes (34): KRT19, KRT17, AGR2, GLRA3, RUVBL2, CGA, PCOLCE2, LCN2, TCEAL6, MIA, S100A2, CHI3L1, SLPI, NMU, SYT1, LRRCC1, H2AC6, GAS2L3, MT1X, FXYD3, NSG1, PTPRN, NEK2, SERPINA3, KRT15, GGH, TACSTD2, CCNA1, SPOCK1, SERPINB3, HP, KRT5, H2BC21, H2BC11

Column: 12967_2024_5821_MOESM16_ESM.xlsx-Table_8-Lymphoid_cell_type_signatures_highly_up-regulated_cell_type_specific_genes_used_for_correlations_analysis_related_to_Fig_5_and_Suppl_Fig_7
Genes (95): TRAT1, IL1R1, GH1, C1QA, XCL1, HLA-DRB1, SARAF, RALGPS2, FYB1, KLRB1, RORC, PAG1, LEPROTL1, C1QB, PPP1R2, GSTK1, TUBB, FCGR3A, FTH1, TYROBP, BANK1, MKI67, BCL11B, MDFIC, NCR3, IL4I1, KRT81, LYAR, TCF7, XCL2, KLRD1, CYLD, TUBA1B, FGFBP2, SERINC5, CD8A, MAL, PLEK, THEM4, IL6R, HLA-DRA, GZMK, GZMB, LSM7, TNFSF13B, AP3M2, LST1, NUSAP1, LDHB, CST3, KIT, ALDOC, GPR183, KLRF1, CENPF, IFNG, HLA-DQB1, AHI1, CD160, PTTG1, TCL1A, TMIGD2, HLA-DPB1, FCER1G, HMGB2, CD79B, CLIC3, CD83, DGKA, CD4, HLA-DQA1, SYNGR2, INPP4B, SPON2, AREG, CX3CR1, H4C3, IL2RB, MS4A1, PTGDS, KLRG1, GPR155, PRF1, TESPA1, CD8B, TOP2A, EFHD2, SLC2A3, HLA-DPA1, KRT86, CEBPD, CCL3, REL, RCAN3, APOE
